Gene lists read by software from the paper's tables and supplementary files (Rummagene). Names were converted to human gene symbols, whatever the organism studied; row order is not kept.

Genes (10): MMP9, HIF1A, CTNNB1, CXCL8, TLR4, EGFR, BCL2, PTGS2, AKT1, MAPK1
Column: main.nxml-Table_4-Target_name

Genes (10): F2, PTGS2, PLG, CXCL8, EGFR, TLR4, MMP9, PTPRC, AKT1, BCL2
Column: main.nxml-Table_4-Target_name_1

Genes (10): CTNNB1, TLR4, BCL2, CXCL8, PTGS2, CASP3, EGFR, AKT1, HIF1A, MMP9
Column: main.nxml-Table_4-Target_name_2

Paper: PMC11096952
